Gene lists read by software from the paper's tables and supplementary files (Rummagene). Names were converted to human gene symbols, whatever the organism studied; row order is not kept.

Genes (5): ERBB4 GAPDH PRDM16 PROS1 RAB27B
Column: tp-14-08-1932.nxml-Table_1-Gene_name

Paper: PMC12433087
